Paper: PMC12811894
Gene lists read by software from the paper's tables and supplementary files (Rummagene). Names were converted to human gene symbols, whatever the organism studied; row order is not kept.

Column: iovs-67-1-32_s002.docx-1-Human
Genes (6): HLA-DPA1, HLA-DMB, HLA-DOB, HLA-DMA, HLA-DOA, HLA-DRA
